Source: Rummagene, which extracts columns of genes from supplementary tables. Genes are given as human symbols even where the study used another organism, and not in the table's order.

Genes (1466): ABCA2, ABCA8, ABCC5, ABCD2, ABCG1, ABHD15, ABHD2, ABHD4, ABHD6, ABI3, ABLIM1, ABLIM3, ACADL, ACAN, ACLY, ACOT2, ACOT9, ACSL1, ACTG1, ACTN1, ADA, ADAM19, ADAM28, ADAMTS3, ADAP2, ADCY1, ADCY7, ADCY9, ADCYAP1R1, ADGRG1, ADGRL1, ADIPOR1, ADIPOR2, ADORA1, ADORA2B, ADRB1, AFAP1, AFAP1L2, AGBL5, AGFG2, AGPAT1, AHR, AIF1, AIF1L, AK1, AK2, AK3, AKAP1, AKAP12, AKR1B1, AKT1, ALDH1A3, ALDOA, ALG14, ALG2, ALKBH5, ALOX5AP, ALYREF, AMD1, AMMECR1L, AMOTL1, ANAPC5, ANGEL2, ANKH, ANKRD40, ANKRD42, ANKRD6, ANKZF1, ANO3, ANXA1, ANXA11, ANXA3, ANXA7, AOAH, AP3B1, AP3S1, AP3S2, APAF1, APC, APC2, APH1B, APLP2, ARAP2, ARCN1, ARHGAP19, ARHGAP29, ARHGAP33, ARHGAP9, ARHGEF26, ARHGEF37, ARIH2, ARL5B, ARL6IP5, ARMC10, ARSB, ARX, ASAP2, ASAP3, ASCL1, ASIC1, ASPA, ATAT1, ATF7IP, ATG2B, ATG3, ATOX1, ATP13A1, ATP13A2, ATP1A2, ATP1B2, ATP6V1E1, ATP9B, ATXN1, ATXN7L1, AVPI1, AXIN2, B3GALT6, B3GAT1, B4GALT2, BACC1, BACH2, BAMBI, BBX, BCHE, BCL7B, BCO2, BCR, BGN, BHLHE41, BICC1, BICD1, BICD2, BID, BLM, BLMH, BLNK, BLZF1, BMP7, BOD1L1, BPTF, BRAP, BRD3, BRINP2, BSPRY, C10orf90, C12orf75, C14orf119, C17orf58, C19orf53, C1QA, C1QB, C1QTNF4, C1QTNF6, C21orf91, C2CD2, C4B, C4orf33, CA10, CA5B, CAB39L, CACNA1G, CACNG4, CADM4, CAPN3, CAPS2, CARMIL3, CASK, CASKIN1, CASP3, CAST, CAT, CAV1, CBFA2T2, CBL, CBLN1, CBX6, CC2D1B, CCDC117, CCDC14, CCDC25, CCDC28A, CCDC28B, CCDC50, CCDC80, CCDC88C, CCDC90B, CCND2, CCNE2, CCNJ, CD14, CD151, CD33, CD36, CD53, CD55, CDC42EP2, CDC42EP4, CDC42SE1, CDH11, CDH19, CDH6, CDH7, CDK18, CDK19, CDK4, CDK6, CDK8, CELSR1, CENPC, CENPU, CERS2, CFL1, CFL2, CHCHD10, CHCHD7, CHD3, CHI3L1, CHML, CHPF2, CHRDL1, CHRNA4, CHST11, CHST2, CIART, CIB2, CIDEB, CINP, CKAP2, CKS2, CLDND1, CLIP4, CLN6, CMC1, CMC2, CMPK2, CMTM5, CNKSR3, CNN3, CNTFR, CNTN2, COA8, COL12A1, COL1A1, COL1A2, COL20A1, COL26A1, COL3A1, COL4A1, COL4A2, COL6A1, COL6A2, COLGALT2, COMMD5, COPZ2, COX5B, COX8A, COX8C, CPAP, CPE, CPEB1, CPLX1, CPOX, CPPED1, CPXM1, CREB3L1, CREBL2, CREBRF, CRH, CRIP2, CRMP1, CRYL1, CRYZ, CSDC2, CSGALNACT1, CSK, CSNK1E, CSPG4, CSPP1, CSRP1, CST3, CTNND2, CTSH, CUTC, CUX1, CWC27, CX3CL1, CXCL11, CXCL14, CXXC4, CYB5B, CYB5R3, CYBRD1, CYP27A1, CYP4V2, CYTH3, DAAM2, DACH1, DACT1, DAG1, DBN1, DBNDD2, DBX2, DCAF12, DCAF7, DCHS1, DCX, DDAH2, DDIT3, DDIT4L, DDR1, DDX3Y, DDX49, DEPTOR, DEXI, DGKD, DHCR24, DHODH, DHTKD1, DHX33, DIAPH1, DICER1, DIO2, DIP2B, DLG5, DLGAP4, DLL3, DLX1, DNAAF10, DNAH9, DNAJB5, DNAJC12, DNAJC16, DNAJC17, DNAJC21, DNER, DNMT1, DNMT3A, DOCK10, DOCK5, DOCK6, DPM1, DPYSL3, DPYSL4, DRAXIN, DRC11, DSN1, DSTYK, DTNA, DTNB, DTX1, DUSP6, DZIP1, E2F5, ECPAS, EDAR, EDIL3, EEF2, EEIG1, EFHD1, EFNA2, EFS, EGFR, EHMT1, EIF4EBP1, EIF4EBP2, EIF4G2, EIF4H, EIF5A2, EIF5B, ELAVL3, ELK4, ELL2, ELMO1, ELOVL2, ELP4, EMID1, ENDOD1, ENKUR, ENPP2, ENPP4, ENPP5, ENTPD5, EPB41L5, EPDR1, EPHA3, EPHB1, EPHB3, EPHX1, EPM2A, EPN2, EPS8, ERBB3, ERBIN, ERCC1, ERLEC1, ERP44, ETS1, ETS2, ETV5, EVI2A, EVL, EXOC3, EXOSC8, EZH1, EZR, F2R, F8A1, FA2H, FAAP100, FABP7, FADS2, FAIM2, FAM107B, FAM124A, FAM13C, FAM149B1, FAM167A, FAM168A, FAM171A2, FAM184A, FAM221A, FAM234A, FAM43A, FAM91A1, FANCB, FANCC, FARP1, FASN, FBXO2, FBXO32, FBXO33, FBXW8, FCHSD2, FGD1, FGF1, FGF11, FGFBP3, FGFR1, FGFR1OP2, FGL2, FHIP1B, FICD, FJX1, FKBP10, FKBP2, FKBP5, FLOT2, FLYWCH2, FMO1, FN1, FN3KRP, FNBP1L, FNDC4, FOLH1, FOXF2, FOXG1, FOXP2, FPGT, FRAS1, FREM2, FRMD3, FRMD4A, FRMD5, FRYL, FSCN1, FTO, FXYD6, FXYD7, FYB1, FYN, G3BP1, GAB1, GAB2, GABBR1, GABPB1, GAL, GALE, GALNT15, GALNT6, GAREM1, GART, GCA, GCLC, GDPD2, GDPD5, GFAP, GGH, GHDC, GINS1, GINS2, GIPR, GJB1, GJC1, GLIPR1, GLIS2, GLUL, GM2A, GNA12, GNB2, GNB4, GNG12, GNG4, GNPTAB, GOLM1, GON4L, GORAB, GORASP2, GPANK1, GPAT2, GPC3, GPC6, GPR155, GPR161, GPR180, GPR26, GPR37, GPR39, GPRC5B, GPRIN1, GPSM1, GPT2, GRAMD1A, GRAMD4, GREB1, GRID2, GRIK1, GRIK3, GRIN2C, GRIN2D, GRIN3A, GRK5, GSN, GTF3A, GUCD1, GUCY1A2, H2AC8, H2AX, H3C4, H3C7, H4C8, HABP4, HADHA, HAGH, HAMP, HAPLN1, HAPLN2, HAPLN4, HBS1L, HCFC1, HDAC10, HDAC11, HDAC5, HDGF, HDHD2, HEPH, HEXB, HHATL, HHIP, HIVEP1, HIVEP3, HMGB3, HMGCS1, HNRNPM, HPS3, HRH3, HS2ST1, HSBP1, HSD11B1, HSD17B6, HSDL2, HSF4, HSPA1B, HSPA2, HTATIP2, HTR4, HTR6, ICOSLG, ID2, ID4, IDH1, IDH2, IDH3B, IDNK, IFFO1, IFI27L2, IFNAR2, IFT140, IFT43, IFT80, IGDCC3, IGDCC4, IGF2, IGF2BP2, IGF2BP3, IGFBP4, IGIP, IGSF21, IGSF3, IL17RD, IL1RAPL2, ILK, ILRUN, INHBB, INMT, INPP5E, INSIG2, IQGAP2, IRF2BP2, ISCU, ISLR2, ITCH, ITGA2, ITGA8, ITGAM, ITGB4, ITM2A, ITPKB, ITPR1, ITPR2, ITSN2, IWS1, JADE2, JAZF1, JOSD2, JPT1, KANK2, KARS1, KATNAL2, KCNA6, KCNE5, KCNH1, KCNH3, KCNH8, KCNIP1, KCNJ5, KCTD15, KCTD20, KCTD21, KCTD5, KDR, KDSR, KHSRP, KIAA0930, KIF1C, KIF21B, KIF22, KIF3B, KIRREL1, KLF12, KLF13, KLF2, KLF6, KLF7, KLHDC1, KLHL1, KLHL20, KLHL23, KRCC1, LAIR1, LAMA4, LAMC1, LAMP2, LANCL1, LANCL3, LARP6, LASP1, LCORL, LCP1, LEFTY2, LEO1, LETM1, LGI3, LGI4, LHX2, LIMCH1, LIPA, LIPE, LIX1, LIX1L, LMBRD1, LMNB1, LONRF3, LPCAT1, LPCAT2, LPIN2, LRBA, LRIG1, LRRC17, LRRC3B, LRRC59, LRRC75A, LRRC8D, LRRN1, LRWD1, LSM1, LSM14B, LSM8, LURAP1L, LY6H, LYN, LYPLA1, LYVE1, MACF1, MAGED2, MAGOHB, MAL, MAMLD1, MAN2A2, MAOB, MAP2K1, MAP3K10, MAP4, MAP6D1, MAP7, MAPK1IP1L, MAPK3, MAPT, MARCKSL1, MARF1, MARK3, MARK4, MBNL2, MCC, MCFD2, MCRS1, MDK, ME1, MED13, MED7, MED9, METAP2, METRN, METRNL, METTL22, MEX3B, MEX3D, MFAP3L, MFGE8, MFSD1, MFSD6, MGAT4B, MGAT4C, MGAT5B, MGLL, MGST2, MICALL2, MIF, MIMS2, MIPEP, MITF, MKI67, MKLN1, MLH3, MLLT1, MLXIPL, MMD2, MMP15, MMP16, MMP2, MMP24, MOG, MOSPD2, MPHOSPH8, MPZL1, MR1, MRC2, MRE11, MRPL17, MRPL21, MRPL51, MRPS9, MSI1, MSRB1, MSRB3, MTA1, MTCL2, MTF2, MTFR1, MTMR12, MTMR2, MTRR, MTSS1, MTURN, MTUS1, MVD, MVP, MYADM, MYC, MYCN, MYLK, MYO15B, MYO1B, MYO1D, MYRF, MYT1, N4BP2, NAA50, NAB1, NABP1, NADK2, NAPEPLD, NASP, NAT14, NATD1, NAV1, NAV2, NCAN, NCAPD2, NCAPH2, NCK1, NCKAP5, NCKIPSD, NCOA3, NDN, NDNF, NDRG1, NDUFAF3, NEBL, NECTIN2, NECTIN3, NEFH, NEK3, NEK7, NFATC2IP, NFATC3, NFIA, NFIB, NFKBIE, NFS1, NID1, NID2, NINJ2, NIP7, NIPAL3, NIPSNAP3B, NKAIN1, NKIRAS2, NKX6-2, NLGN3, NNAT, NOTCH1, NOTCH2, NOTCH3, NPAS3, NPNT, NQO1, NR1D1, NR2E1, NR2F1, NR2F2, NREP, NRGN, NRIP2, NRXN2, NSD1, NSD2, NSRP1, NSUN3, NTAQ1, NTN1, NTN3, NTN5, NTNG2, NTS, NTSR1, NTSR2, NUDT14, NUDT9, NUFIP2, NUP153, NUP155, NUSAP1, NXPE3, NXPH1, OAZ2, OLFM2, OMD, OPALIN, ORMDL3, OSBPL5, OSTC, OTOF, OTUD7B, P2RX7, PACS1, PADI2, PAFAH1B3, PAG1, PAK5, PAK6, PALLD, PANK1, PANX1, PARD3B, PARP3, PARVG, PAX6, PAXX, PBDC1, PC, PCDH11X, PCDH15, PCDH17, PCDH18, PCOLCE, PDE1C, PDE3B, PDE6D, PDE8A, PDE9A, PDGFRA, PDGFRB, PDLIM2, PDLIM3, PDZD2, PEPD, PER1, PER3, PERP, PEX1, PFKFB2, PFKFB3, PGAP2, PGBDF, PGM2, PGPEP1, PHF12, PHF2, PHLDA1, PID1, PIEZO2, PIGQ, PIGU, PIK3CB, PIK3R3, PIP4K2A, PIP4K2C, PIP5K1C, PIR, PITPNM1, PKIG, PKN1, PKNOX2, PLAAT3, PLCB2, PLCL1, PLD1, PLEKHB1, PLEKHG2, PLEKHO1, PLGRKT, PLLP, PLPP1, PLPP2, PLPPR1, PLPPR2, PLPPR3, PLTP, PLXDC1, PLXNA2, PLXNA3, PLXND1, PMP22, PNKD, PNMA1, PNPLA2, PNRC1, POC1B, POC5, PODXL2, POLR1D, POLR1F, POLR3C, POP5, POPDC3, POR, POSTN, POU3F2, PPA1, PPFIA1, PPIL2, PPP1R12B, PPP1R14A, PPP1R1A, PPP1R26, PPP1R3C, PPP2R3A, PPP4C, PRADC1, PRELP, PRF1, PRIMA1, PRKD3, PRKG1, PRKG2, PRMT6, PROKR1, PRPF39, PRR11, PRR13, PRR14, PRR18, PRRG1, PRUNE2, PSD2, PSME2, PSRC1, PTGDS, PTGFRN, PTGIS, PTGR1, PTGS1, PTGS2, PTK7, PTN, PTP4A2, PTPDC1, PTPN13, PTPRO, PTPRZ1, PTTG1IP, PURA, PURG, PVALB, PXK, PYGM, QDPR, QSER1, QSOX1, RAB31, RAB34, RAB40B, RACK1, RADIL, RAF1, RALGPS1, RALY, RAP1GAP2, RAPGEF1, RAPGEF3, RAPGEF5, RAPH1, RASGRP3, RASL11B, RBKS, RBM39, RBMX2, RBPJ, RCBTB1, RCBTB2, RCOR1, RDH13, REEP1, RELN, REM2, RFC3, RFFL, RFX3, RFXANK, RGMA, RGS14, RGS5, RHBDF1, RHBDF2, RHOBTB1, RHOC, RIOK2, RIPK2, RNASE1, RND2, RND3, RNF114, RNF122, RNF13, RNF130, RNF138, RNF146, RNF152, RNF185, RNF26, RNLS, RNPEPL1, ROBO1, ROGDI, RPL18, RPL41, RPS13, RPS27L, RPS6KA1, RPS6KA5, RRAS2, RSPH1, RSPH10B, RSPH9, RSU1, RTCA, RTKN, RTL6, RTN2, RUNX2, S1PR1, SALL2, SALL3, SAMD4A, SARM1, SATB1, SAV1, SBF2, SCARB1, SCLT1, SCN1A, SCN1B, SCN2B, SCPEP1, SCUBE2, SCUBE3, SDC3, SDK1, SEC14L5, SEC22C, SEC23A, SEL1L3, SELENOM, SELENOW, SELL, SEMA4G, SEMA5B, SEMA6C, SEMA6D, SERPINA3, SERPINH1, SESN1, SETBP1, SETMAR, SEZ6, SFPQ, SFTPC, SFXN5, SGK2, SGPL1, SGPP2, SGTA, SH2B2, SH2D3C, SH3BGR, SH3BGRL2, SH3BP2, SHROOM3, SHTN1, SIGLEC10, SIK3, SIMC1, SIRAL1, SKI, SKIDA1, SKIL, SLA, SLAIN1, SLC11A2, SLC12A2, SLC13A3, SLC13A5, SLC14A1, SLC16A14, SLC16A2, SLC19A3, SLC1A2, SLC1A3, SLC1A6, SLC20A1, SLC22A15, SLC23A2, SLC24A2, SLC25A16, SLC25A32, SLC25A37, SLC25A51, SLC29A4, SLC31A2, SLC35B4, SLC38A10, SLC38A2, SLC38A3, SLC38A6, SLC38A9, SLC39A11, SLC3A2, SLC40A1, SLC43A2, SLC44A1, SLC45A3, SLC4A11, SLC67A1, SLC6A1, SLC6A11, SLC7A2, SLC7A5, SLCO1A2, SLCO3A1, SLCO5A1, SLITRK2, SMAD7, SMARCA2, SMARCA4, SMARCD2, SMC1A, SMC4, SMCHD1, SMIM12, SMOC1, SMURF2, SNCAIP, SNRNP200, SNX6, SOCS6, SORCS2, SORT1, SOX11, SOX12, SOX4, SOX6, SOX9, SPART, SPATS2L, SPDL1, SPECC1, SPEG, SPINDOC, SPON1, SPRED2, SPRY4, SPSB4, SPTBN1, SRC, SREBF2, SRFBP1, SRGAP1, SRPRA, SRR, SSBP1, ST18, ST3GAL1, ST3GAL2, ST6GAL2, ST6GALNAC6, ST8SIA2, STAMBP, STAR, STARD13, STAT6, STEAP2, STK3, STK32B, STK39, STMN3, STPG1, STRADB, STRAP, STUM, STX5, STXBP3, SUFU, SULF2, SUPT6H, SUV39H2, SYNCRIP, SYNE1, SYNGR2, SYNJ2, SYNPO, TACC1, TAOK3, TATDN2, TBC1D1, TBC1D14, TBC1D8B, TCFL5, TEAD2, TENM1, TET1, TF, TFAP4, TFDP1, TFR2, TFRC, TGFA, TGFB2, THBS1, THBS4, THRA, TIAM2, TIMM21, TIMP2, TIMP4, TJP2, TLCD3A, TLCD3B, TLE2, TLE3, TM7SF3, TMBIM1, TMC6, TMCO4, TMED4, TMEM108, TMEM116, TMEM132A, TMEM144, TMEM163, TMEM165, TMEM17, TMEM171, TMEM176A, TMEM177, TMEM196, TMEM209, TMEM260, TMEM38B, TMEM63A, TMEM65, TMEM98, TMOD3, TMPO, TMX4, TNC, TNIK, TNR, TOM1L2, TOMM7, TOP2A, TP53I11, TPD52L1, TPH2, TPMT, TPPP, TPX2, TRAF1, TRAF4, TRAF6, TRAF7, TREM2, TRIB2, TRIM26, TRIM28, TRIM47, TRIM62, TRIM67, TRIM8, TRIO, TRIOBP, TRIP13, TRIR, TRMT6, TRPV2, TSHZ3, TSPAN12, TSPAN14, TSPAN18, TSPAN2, TSPAN31, TSPAN4, TSPAN7, TSPAN9, TSR2, TSTD2, TTC1, TTC28, TTC39B, TTC9B, TTL, TTLL12, TTLL7, TTPA, TTYH1, TTYH2, TTYH3, TUBB2A, TUBB2B, TUBB4B, TULP4, TUT4, TXNL4A, TYMS, UAP1, UBA1, UBE2L3, UBE4B, UNC13B, UPF2, USP13, USP16, USP49, USP54, USP6NL, UST, UTP15, VAMP1, VAMP3, VANGL1, VARS1, VAV2, VCAM1, VCAN, VIM, VMP1, VOPP1, VRK2, VWA5A, WASHC5, WBP1L, WBP2, WDFY1, WDR13, WDR6, WDR76, WEE1, WIF1, WNK1, WNT4, WNT7A, WNT7B, WSB2, XPO5, XXYLT1, YPEL1, ZBED4, ZBTB46, ZBTB7A, ZBTB8A, ZC3H11A, ZC3H7B, ZDHHC15, ZDHHC20, ZDHHC6, ZDHHC8, ZDHHC9, ZEB1, ZFAND2B, ZFAND3, ZFP41, ZIC2, ZMIZ1, ZNF106, ZNF112, ZNF189, ZNF22, ZNF235, ZNF274, ZNF280B, ZNF281, ZNF334, ZNF362, ZNF383, ZNF41, ZNF423, ZNF428, ZNF445, ZNF451, ZNF462, ZNF532, ZNF536, ZNF558, ZNF580, ZNF711, ZNRF1, ZSCAN21
Column: 13041_2021_840_MOESM2_ESM.xlsx-S3_Human_vs_Mouse-Human_Hippocampus_from_20-39yr_old_adults__vs__0-5mo_old_infants_Genes_2279_vs_Shn2WTDG_29d_C__vs_8d_T_Genes_12182_Common_Genes_1474
Caption: We first compared the developmental gene expression changes between the human hippocampus [**2**]  Additional file 2: Table S1. Matrix table of the overlap P-values of temporal transcriptomics between all the available ages of the brains of human and experimental animals: rhesus monkey, mouse, Zebrafish, and Drosophila. Table S2. Gene expression in the hippocampus of 40–59-year-old humans and in the DG of 6–12-year-old rhesus monkeys (fold change and rank; Fig. 1A). Table S3. Gene expression in the hippocampus of 20–39-year-old humans and in the DG of 629-day-old mice (fold change and rank; Fig. 1B). Table S4. Gene expression in the hippocampus of 40–59-year-old humans and in 1–2-year-old adult zebrafish brain (fold change and rank; Fig. 1C). Table S5. Gene expression in the hippocampus of 6–11-year-old young humans and in 30-day old Drosophila brain (fold change and rank; Fig. 1D). Table S6. Gene expression in the hippocampus of 6–11-year-old young humans and in 4 days old C. elegans (fold change and rank). Table S7. Top-40 of the correlating gene expression

Genes (39): ANLN, ANO3, BCAN, CABLES1, CCDC80, CNDP1, CXCL12, DCX, DIO2, DNAJB5, EVI2A, FIBIN, HAPLN1, HHATL, HLA-DPA1, HLA-DRA, HTR2A, KIF21B, KLK6, KLK7, LRRC17, NCAN, NKAIN1, NKIRAS2, NNAT, NREP, OPALIN, PLAAT3, POPDC3, PRUNE2, QDPR, RERG, SLC6A11, TCF7L2, TCN2, THBS1, TMEM144, TNC, TSPAN6
Column: 13041_2021_840_MOESM2_ESM.xlsx-S7_Top_40_Genes-Unnamed_1

Genes (39): ABCA8, ASPA, COL1A1, DCX, DIO2, DOCK5, ELMO1, EVI2A, GJB1, GPR37, GRIN3A, HAPLN1, HHATL, IGF2, KCNH8, KIF21B, MMP2, NCAN, NID1, NPNT, NREP, NTS, OPALIN, PIEZO2, PIP4K2A, PLAAT3, POPDC3, PRUNE2, QDPR, RASGRP3, SERPINA3, SLC14A1, SLC31A2, SLCO1A2, SYNJ2, TMEM144, TMEM63A, TNC, TRIB2
Column: 13041_2021_840_MOESM2_ESM.xlsx-S7_Top_40_Genes-Unnamed_5

Genes (40): ANGPTL2, ATP6V1E1, BAMBI, CERCAM, COL15A1, COL1A1, COL1A2, COLEC12, CXCL14, DCHS1, DIO2, DPYSL3, FGFR1OP2, FN1, FZD8, GSKIP, HAPLN1, LAMC1, LHFPL3, LIX1L, LRRC17, MMP2, NDNF, NDRG1, PCOLCE, PLPPR1, POSTN, RGMA, SEMA5A, SERPINH1, SIRT2, SLC38A5, STON2, TGFBI, THBS1, TLCD3B, TNC, TP53, TSPAN6, VRK2
Column: 13041_2021_840_MOESM2_ESM.xlsx-S7_Top_40_Genes-Unnamed_9

Genes (40): ALPL, ARL6IP4, BCAT1, CCDC88C, CDC27, CDK5, CHM, DGKE, DNAJB4, DNAJC12, EIF5, ELMO1, ETNK1, GLDN, GLS, GYG1, IPO11, KRR1, LAMC1, ME1, MRPS15, MRPS17, NDUFAB1, NDUFAF4, NTPCR, PDP1, PEX19, PMPCB, PPCS, QDPR, RNF13, SIRT2, SLC25A32, SLC25A4, SLC39A11, SUCLA2, TSKU, TSLIG3A, UQCRQ, VPS50
Column: 13041_2021_840_MOESM2_ESM.xlsx-S7_Top_40_Genes-Unnamed_13

Genes (40): AASS, ANXA7, ARL6IP5, ARV1, ATP6V1E1, BLOC1S2, CDK17, CNDP1, COPS4, CUL5, CUX1, DLG5, ENPP4, ETNK1, FZD8, GNPNAT1, GSKIP, GSTO1, HPRT1, LAMC1, MRPL11, NAPEPLD, NGDN, NPRL3, ORC5, PDK3, PEX19, PMPCB, PNPLA8, PSMA2, PSMA5, PSMB5, QDPR, SLC25A32, SUCLA2, TIMM10, TMEM144, TSFM, UGP2, UHMK1
Column: 13041_2021_840_MOESM2_ESM.xlsx-S7_Top_40_Genes-Unnamed_17

Paper: PMC8425040
